Gene lists read by software from the paper's tables and supplementary files (Rummagene). Names were converted to human gene symbols, whatever the organism studied; row order is not kept.

Genes (12): BBC3 RRM2B MDM2 GADD45A TP53I3 GDF15 BTG2 DDB2 GAPDH CDKN1A MDM4 BAX
Column: media-7.xlsx-Sheet1-Gene
Caption: 6 Flex Real-Time PCR system (Applied Biosystems). TaqMan gene expression assays are listed in **Table S7**  Table S7. TaqMan gene expression probes used in this work

Genes (371): AXIN1 MALT1 IFNGR1 SPEN EGFR PPM1D CBFB ICOSLG CRLF2 FLCN BLM TCF3 TAP2 ETV1 EIF1AX RAD51 MEN1 CDK8 SUZ12 KRAS CBL CHEK2 FOXL2 NRAS SYK PIK3CB CSF1R MYD88 HRAS PHOX2B B2M MPL BRCA2 CALR GSK3B SMARCA4 LYN INHA NF2 FGF3 PDGFRA CTCF ATR ROS1 TBX3 CRKL HOXB13 PRDM1 AKT1 ALOX12B KDR TSHR TET2 ETV6 PMS2 MDM4 WT1 EZH2 NOTCH4 BTK CDK12 WHR1 KNSTRN INPPL1 CTNNB1 KLF4 EED GATA2 AMER1 FUBP1 TGFBR1 MAP2K4 NUP93 RAC1 PIK3CA ERBB4 KDM6A FGF19 ERCC2 DOT1L HGF NOTCH2 SOX9 EP300 NKX2-1 RXRA NEGR1 SLX4 PPP6C PIK3C3 MAX EPHB1 XIAP BAP1 TCF7L2 YES1 PTCH1 REL STAT5B EPHA7 JAK1 BRAF NTRK2 TERT RASA1 SOX17 RPTOR HNF1A IGF1 TSC1 IGF2 LATS1 TGFBR2 MYC AKT3 FOXP1 DNMT3B HLA-A ACVR1 KDM5A CREBBP SMAD3 DICER1 CSF3R ERCC5 RAD50 NOTCH3 TP53BP1 CCNE1 CDKN1A DROSHA ERBB3 FBXW7 PTPRD TRAF7 FGFR2 VTCN1 KMT2A FGFR4 CARD11 JAK3 AGO2 ALK BMPR1A FLT4 RTEL1 RNF43 CSDE1 RB1 GLI1 SESN2 PAK1 ASXL2 POLD1 CD276 SOX2 GATA1 FANCA CTLA4 DAXX ERG LATS2 IKBKE SESN3 MET JAK2 JUN IRF4 MAP3K13 MAPK1 RAD21 BBC3 STK40 EPAS1 ARAF XPO1 GNAS FOXA1 NFKBIA TNFAIP3 IRS2 SHOC2 CIC PRDM14 NCOA3 TSC2 STAT5A RICTOR INPP4A RAD51B EIF4A2 PIK3CG PIK3R2 KDM5C TOP1 ABL1 NBN ZFHX3 ARID5B ANKRD11 RPS6KB2 CYSLTR2 PDGFRB RHOA ARID2 SPRED1 DUSP4 INSR CHEK1 BCOR ARID1A VHL MAPK3 ERBB2 IDH2 FLT3 STAT3 CASP8 RAD54L SETD2 FAT1 SDHA PARP1 NTRK1 PGR BRCA1 DDR2 NTRK3 RECQL4 RYBP EPHA3 RARA MSH6 RAF1 PRKD1 ELF3 MST1R PTPN11 FGFR3 STAG2 RRAS2 MAP2K1 NPM1 ERCC3 MSH3 FYN ERCC4 TMEM127 SMO YAP1 SMYD3 BARD1 PLCG2 HLA-B POLE SRSF2 IRS1 KMT2B GNA11 ERF RET PTEN RPS6KA4 GATA3 APC CD79A EPHA5 IKZF1 SH2B3 KMT2D RUNX1 ATRX KMT2C PPP2R1A MGA KEAP1 MAP2K2 FLT1 VEGFA PIK3R1 FH MED12 MSH2 PTPRT IDH1 PPARG MEF2B CDKN1B DNMT3A PNRC1 ERRFI1 PREX2 DNMT1 CDKN2C PDCD1 GRIN2A RAD52 ATM GNAQ PBRM1 PRKCI PIM1 MDM2 MCL1 NSD1 PIK3C2G NF1 BRIP1 TEK SMAD4 CCND2 UPF1 IGF1R KIT MYCN MDC1 TRAF2 PALB2 CUL3 SRC RBM10 NFE2L2 SMARCB1 ESR1 NOTCH1 CDH1 MUTYH ASXL1 INHBA SMARCD1 PTPRS TP63 SOS1 SUFU PAX5 SPOP TP53 INPP4B DIS3 NCOR1 BRD4 BCL6 STK11 MTOR MLH1 E2F3 SMAD2 MITF U2AF1 SF3B1 PIK3CD PMS1 NTHL1 CYLD BIRC3 FOXO1 MAP3K1 AURKB AXIN2 TMPRSS2 TET1 AR CDC73 ARID1B AKT2 AXL CDKN2A FGFR1 CCND1 PLK2 IL7R
Column: media-1.xlsx-pan-cancer-Gene
Caption: both within individual cancer types and in a pan-cancer analysis (Fig. 1D-E, S1, and **Table S1**)  Table S1. Mutual exclusivity between chromosome gain events and mutations in cancer-associated genes

Genes (141): ETV6 TEK RPS6KA4 RPS6KB2 BRCA1 PMS1 GRIN2A SH2B3 PBRM1 NF1 DAXX PIK3R1 CD79A BRAF CBL STAG2 HLA-B MAP2K2 NEGR1 NOTCH2 FAT1 RAD50 BARD1 DDR2 CDK12 KDM5A MGA CTCF IRS2 RASA1 SMARCA4 PTEN BAP1 HLA-A SPEN ERBB3 BRIP1 LATS2 KRAS SF3B1 ARID1A PIK3CA STAT5A CASP8 EED CRKL B2M APC JAK2 FUBP1 PTPRT NPM1 ATM BCL6 PTCH1 PREX2 RICTOR NTRK1 DNMT1 EPHB1 IFNGR1 MAX KDM6A EPHA3 BLM EPHA5 DIS3 KMT2D TSC1 TET2 ERBB4 FANCA UPF1 NTRK3 STK11 PIK3R2 CCND2 BRCA2 KDM5C MAP2K1 EP300 ASXL1 EGFR ANKRD11 MST1R CSF1R SMYD3 CREBBP JAK3 TP53 PIK3C3 AXL NOTCH3 SMAD4 INHBA RYBP GATA2 ERCC5 NOTCH1 PRKD1 JUN DOT1L TET1 KMT2B PGR MTOR KMT2C RPTOR ERBB2 PTPRD ABL1 NOTCH4 REL RB1 TAP2 NFE2L2 HGF MED12 ATRX MLH1 MDC1 KEAP1 INPP4B SRSF2 FBXW7 TP63 DICER1 TGFBR2 CDKN2A SLX4 RECQL4 PIK3CG ATR DNMT3B CYLD ZFHX3 NFKBIA TSC2 SUZ12 NBN AMER1
Column: media-1.xlsx-anal_cancer-Gene

Genes (42): CTNNB1 RNF43 FGFR1 NOTCH1 INPPL1 KRAS AKT1 KDR SOX9 PIK3CA PTPRT MTOR FBXW7 KMT2D KDM6A SMAD3 RASA1 NRAS APC BRAF NCOR1 SMARCB1 SMAD2 TGFBR2 CDH1 ERBB2 MED12 MGA ARID2 TCF7L2 KMT2B SMAD4 PLCG2 ARID1A GNAS FAT1 ATM CARD11 PTPRS NOTCH3 TP53 ZFHX3
Column: media-1.xlsx-appendiceal_cancer-Gene

Genes (185): ERBB3 BAP1 SF3B1 FGFR2 DOT1L RPTOR PALB2 NUP93 HRAS KIT MLH1 IKZF1 NCOA3 CHEK2 FGFR3 POLE CREBBP BTK ATR CDKN2A RXRA PTEN NTRK3 PTPRD PMS1 CARD11 PRKD1 APC FAT1 TBX3 DIS3 RB1 PPARG MST1R STAG2 ARID5B BRD4 PGR DAXX RECQL4 KDM5C MAP3K13 ETV6 GRIN2A FUBP1 PIK3CA IRS2 JAK1 ERCC4 FBXW7 SPEN KDR RICTOR KDM6A FLT1 SLX4 NOTCH1 MGA ARID1B NOTCH4 MDC1 EPHA3 CDK12 DICER1 BRCA2 PIK3C2G AXL MET NF2 XPO1 MSH2 PREX2 CDK8 PIK3R2 LATS2 AR LATS1 GLI1 BRAF INPP4B MTOR RASA1 PIK3CB MAP3K1 NF1 BRIP1 ROS1 TSC1 ERCC2 JAK2 ALK KMT2C ERBB4 RUNX1 NOTCH3 SETD2 RET INSR TET2 ZFHX3 NSD1 RAD50 CDKN1A ABL1 TGFBR2 PTPRT NFE2L2 MED12 UPF1 TP53BP1 CIC PDGFRB BCL6 PTPRS ANKRD11 FLT3 INPPL1 AXIN2 SMARCB1 FANCA PMS2 BLM BARD1 ARID1A IGF1R CDH1 ASXL1 INPP4A ERBB2 FLT4 TERT U2AF1 PTCH1 EGFR TET1 SMARCA4 CASP8 EPHB1 KMT2D NOTCH2 DNMT1 CTCF KMT2A ASXL2 TGFBR1 PIK3R1 RBM10 PDGFRA PIK3CG RHOA KRAS CTNNB1 SOS1 PLK2 MSH6 ATM TSC2 ATRX RNF43 BRCA1 PLCG2 DNMT3A ARID2 HGF IRS1 POLD1 SOX17 SRSF2 JAK3 BCOR PBRM1 DROSHA TP63 TCF7L2 ELF3 FOXA1 EP300 FOXP1 KDM5A KMT2B CUL3 NCOR1 TP53 GATA3 EPHA5
Column: media-1.xlsx-bladder_cancer-Gene

Genes (27): ARID1A NF1 SF3B1 MAP2K4 PTEN GATA3 ATM SPEN AKT1 TP53 TBX3 CBFB RB1 FOXA1 FAT1 PIK3CA CREBBP ESR1 KMT2C CDH1 MAP3K1 NOTCH1 NCOR1 BRCA2 ERBB2 RUNX1 ERBB3
Column: media-1.xlsx-breast_cancer-Gene

Genes (93): ARID2 ERBB2 MED12 FGFR2 JAK1 KDM6A EPHA7 STAG2 ATR BCOR MAP2K2 ASXL2 AXL BRCA1 CREBBP PTPRD NOTCH3 KMT2B PTPRT POLD1 TERT ALK FGFR4 POLE ERBB3 ZFHX3 HLA-B HLA-A RICTOR KDM5A KMT2D MLH1 SETD2 TP53 DICER1 LATS1 NOTCH1 CASP8 EGFR NOTCH2 IFNGR1 MSH6 GATA1 ARID1A MYD88 CSF1R BAP1 NF1 CIC NFE2L2 TGFBR2 ROS1 SMAD4 SHOC2 SMARCA4 TET1 TSC2 FAT1 FBXW7 PIK3CA FGFR3 PIK3C2G SOX17 TP63 FLT1 KMT2C RAD21 RASA1 NSD1 AR ATRX RB1 KDM5C TEK RUNX1 PBRM1 PTPRS EP300 RPS6KA4 PTPN11 NF2 FANCA PTEN TBX3 CTNNB1 ARID5B PPM1D PIK3R2 TET2 BTK STK11 SPEN PIK3R1
Column: media-1.xlsx-cervical_cancer-Gene

Genes (170): CIC PGR RNF43 FOXP1 ZFHX3 TGFBR2 JAK3 POLE MSH2 KMT2B CTNNB1 SMARCA4 TET1 LATS1 IRS1 CARD11 PTPRD FANCA MAP3K1 FAT1 DNMT3B PIK3C2G GRIN2A MLH1 AR MAP2K4 ARID5B PIK3CG TCF7L2 CREBBP AMER1 ABL1 INPPL1 KMT2D TSHR KDM5A ESR1 HLA-A PREX2 ARID1A SETD2 BLM NCOA3 FGFR1 PLCG2 APC CDK12 SMAD4 BRCA1 PALB2 FLT1 TERT PTPRS ATRX ALK SOX17 RB1 TP53BP1 MST1R PTPRT DROSHA ASXL1 NTRK1 ERBB3 KRAS IKZF1 ANKRD11 INSR KDR NRAS TP53 PDCD1 RASA1 HGF TET2 RET SMO NOTCH1 PIK3CA MGA NSD1 ATM BRAF PIK3R2 FLT4 ARID2 ELF3 JUN ERBB4 SMAD3 CSF3R FGFR3 BRCA2 JAK1 KMT2A MED12 GLI1 POLD1 GATA3 PPM1D BRD4 ATR RICTOR MSH3 AXL PBRM1 EP300 CSF1R IGF1R SOX9 CASP8 DNMT3A NF1 FBXW7 FLCN SMAD2 LATS2 NOTCH2 TSC2 EPHB1 KDM6A RPTOR GNAS RPS6KA4 ASXL2 SLX4 IRS2 TBX3 BCOR KDM5C RAD50 DICER1 PIK3R1 AXIN2 ARID1B ROS1 CTCF NTRK3 EPHA3 RBM10 TSC1 KIT DNMT1 NCOR1 MDC1 MTOR ERCC5 ERBB2 EPHA5 PDGFRA B2M MSH6 NOTCH4 INHBA PIK3CD AXIN1 NOTCH3 PTCH1 PTEN EPHA7 RECQL4 HLA-B MAP3K13 HNF1A TCF3 KMT2C EGFR DOT1L SPEN SH2B3
Column: media-1.xlsx-colorectal_cancer-Gene

Genes (261): NCOA3 PTEN CSDE1 SH2B3 DNMT3B BCOR XPO1 SMO BRCA2 NCOR1 AMER1 PIK3CB RTEL1 CREBBP KDM5A ATR PIK3R1 SESN3 AXIN2 NUP93 FBXW7 IGF1R ABL1 TERT KRAS TCF3 ERCC3 MLH1 NRAS TCF7L2 PTPRS CDH1 RRAS2 SMAD2 FLT3 TRAF7 JAK1 PDGFRB SOX9 PLCG2 PIK3CD NEGR1 AKT3 TGFBR2 CUL3 FLT1 PIK3CA KDM5C MITF SOX2 SMARCA4 TET1 PTCH1 MDC1 ERCC4 SLX4 SPOP KIT STK11 ATM KDR EGFR NOTCH2 KMT2C ARAF TSC1 ERBB3 CARD11 NTRK2 MGA POLD1 NBN IL7R TOP1 BRD4 SMARCD1 PMS2 ALOX12B KMT2A CTNNB1 RARA FGFR4 ERBB4 ERRFI1 GRIN2A ARID2 WT1 TAP2 CHEK2 EPHA5 SF3B1 NOTCH1 BRCA1 MAP2K4 CTCF BRIP1 AKT1 LATS2 STAT3 GATA3 ESR1 DICER1 RPTOR IGF2 PTPRT FOXP1 PTPN11 DIS3 TP53 NF1 KMT2D PARP1 TET2 APC NTRK1 MALT1 CSF3R MET RET ARID5B MAP3K13 FUBP1 PRKD1 RAD50 KMT2B ARID1A PDGFRA MSH3 ETV1 RICTOR PPM1D PBRM1 EP300 ALK DAXX ACVR1 DNMT3A BRAF TSHR DOT1L RAD54L RASA1 SPEN TP53BP1 SETD2 MYC GSK3B SOS1 DDR2 PRDM14 PIK3CG TEK PIK3C2G LATS1 AXL PIK3C3 CASP8 EPHB1 STAT5B NOTCH4 PIK3R2 RB1 CDK12 ASXL1 TNFAIP3 MST1R ERCC5 FOXA1 DNMT1 PREX2 BCL6 INPP4B FGFR3 PPP2R1A ATRX MSH2 KDM6A NF2 GLI1 BTK MAP3K1 AR HGF STAG2 CIC ERBB2 HNF1A E2F3 AXIN1 TP63 FLT4 PTPRD JAK3 SOX17 IKZF1 INSR ANKRD11 POLE RPS6KA4 PGR JAK2 U2AF1 GATA2 FLCN IDH1 CDC73 FYN TSC2 INPP4A CCND1 YES1 MED12 MYCN DROSHA PALB2 SYK BARD1 BLM ASXL2 MSH6 RECQL4 AGO2 NSD1 XIAP MTOR ZFHX3 ARID1B PRDM1 EZH2 TGFBR1 TBX3 ERCC2 PLK2 RBM10 INPPL1 IRF4 RAF1 KEAP1 SMAD3 RUNX1 ERF CHEK1 NOTCH3 EPHA3 IRS1 FGFR2 EPHA7 IRS2 FAT1 MPL CBL NTRK3 CSF1R RNF43 SMYD3 UPF1 ROS1 PDCD1 FANCA EPAS1 NFE2L2
Column: media-1.xlsx-endometrial_cancer-Gene

Genes (55): ARID1A ZFHX3 EPHB1 BRCA2 RNF43 SOX17 EPHA5 KMT2D ARID1B ALK KMT2C KRAS FAT1 NF1 NOTCH3 CIC CDKN2A FLT1 ROS1 RHOA NTRK3 ARID2 NOTCH1 ERBB4 SMARCA4 CTNNB1 PIK3CA GNAS ANKRD11 PBRM1 TP53 FBXW7 PTPRT CDH1 AR KMT2B SMAD4 PLCG2 PIK3CG MED12 KMT2A EPHA7 GRIN2A ERBB3 PTPRS ATM AMER1 CREBBP PREX2 PGR PTEN SOX9 APC PTPRD ERBB2
Column: media-1.xlsx-esophagogastric_cancer-Gene

Genes (53): NOTCH3 IKZF1 BRAF NF1 BRCA1 CREBBP BRCA2 ALK PTPRD TP53 MGA GLI1 EPHA7 ATM TCF7L2 ESR1 FAT1 PIK3CA SMO PTPRT ARID2 DAXX TP53BP1 MAP3K1 TSC2 CDKN1B ATRX ERBB3 CTCF FGF3 APC KRAS KMT2C BCOR NTRK3 PTEN NRAS CTNNB1 EP300 PTPRS RB1 RNF43 ERBB4 KDM6A SETD2 SF3B1 MEN1 AXIN2 SMARCA4 ARID1A MTOR FBXW7 FLT4
Column: media-1.xlsx-gastrointestinal_neuroendoc-Gene

Genes (13): CSDE1 TSC1 PIK3CA SETD2 PDGFRA NF1 KIT TP53 PTEN MAX RB1 SDHA MGA
Column: media-1.xlsx-gastrointestinal_stromal_tumor-Gene

Genes (17): POLE FAT1 SMARCA4 NRAS KRAS BCOR KIT NCOR1 MTOR PIK3CA EP300 NOTCH3 NF1 RAC1 CDK12 ARID1B TP53
Column: media-1.xlsx-germ_cell_tumor-Gene

Genes (108): MAP3K1 ATR CTNNB1 ZFHX3 MTOR PIK3R1 FBXW7 BAP1 SETD2 KDM6A SMARCA4 CYLD ARID1A MDC1 PTEN ARID1B TBX3 DOT1L STAT3 PIK3CA EPHA7 BRD4 FGFR3 NCOR1 KDR ASXL1 BRCA1 EP300 GRIN2A NOTCH1 EPHA5 CREBBP BRAF HLA-A CDK12 BRCA2 ERBB4 TP63 ROS1 RNF43 ANKRD11 LATS2 HLA-B NOTCH3 RET DDR2 KMT2A TGFBR2 PTPRS TET1 NOTCH4 NFE2L2 LATS1 CARD11 CASP8 HRAS CDKN2A NSD1 ATRX NF1 RB1 RECQL4 NOTCH2 ASXL2 JAK2 TSC2 TET2 CIC AMER1 POLE MAPK1 TERT MGA KMT2B BLM HGF ERBB3 FOXL2 KMT2C MED12 PIK3CG FAT1 EPHA3 EPHB1 KEAP1 APC PTPRT FLT4 PTPRD CUL3 ATM ALK AXL KDM5C NTRK3 FANCA ARID2 TP53 INSR JAK1 MET SPEN SLX4 RAD50 PREX2 KMT2D PBRM1 DICER1
Column: media-1.xlsx-head_and_neck_cancer-Gene

Genes (44): JAK1 TGFBR2 ERBB2 FAT1 PTPRT BRAF TSC2 ARID2 ERBB3 ARID1B TSC1 KMT2A BAP1 RB1 GRIN2A ELF3 RASA1 PBRM1 PTPRD SF3B1 KMT2C NRAS ARID1A NF1 BRCA2 STK11 IDH2 SMAD4 TP53 NFE2L2 CTNNB1 CDKN2A PIK3CA IDH1 BCOR PTPRS FGFR2 ATM KMT2D SMARCA4 APC PREX2 KRAS AXIN1
Column: media-1.xlsx-hepatobiliary_cancer-Gene

Genes (244): AXIN2 ERCC2 TGFBR2 NTRK2 KNSTRN MAP2K2 MSH3 EPHB1 CARD11 TBX3 RB1 PBRM1 PRKD1 FGF3 CBL TRAF7 PPM1D EPHA7 JAK3 SPRED1 IDH1 GATA3 BRIP1 TCF7L2 ABL1 TSC1 BIRC3 TMPRSS2 MDC1 FOXP1 STAT5B SF3B1 MGA FOXO1 ANKRD11 CSF1R EZH2 KDM5C NOTCH2 FLT1 ERG PDGFRB PTPRS EIF1AX PPARG PIK3C3 PIK3CG SRC AMER1 LATS2 PTPN11 ERRFI1 PAK1 MET PRDM14 DDR2 CIC AGO2 GNAQ BCOR IGF1R NKX2-1 NRAS NCOA3 PTPRT DNMT3A RAD50 NOTCH3 SPEN DNMT1 BRCA1 FGFR2 ATR FAT1 EPHA3 ROS1 CSDE1 MAP3K13 IL7R TP53BP1 PIK3R2 JAK1 FLT3 MED12 CYLD MDM2 TET2 FBXW7 TSC2 BTK MEN1 TOP1 NTRK1 ERBB3 B2M APC FLT4 PDGFRA HNF1A IRS2 ESR1 UPF1 PGR ETV1 DOT1L ALOX12B DICER1 TEK GRIN2A ERCC4 POLE RNF43 KDR RAD51B MALT1 KMT2A ARID1B SOX17 MSH2 ASXL1 ERCC5 HRAS KMT2D CDKN2A RECQL4 BCL6 ALK FGFR3 MYCN XPO1 RAF1 EP300 SLX4 RTEL1 DAXX WT1 PTEN ACVR1 TET1 RUNX1 MLH1 CDK12 KDM5A POLD1 INHBA KDM6A ATM PTPRD LATS1 HGF BRAF NOTCH4 PIK3CA LYN NSD1 SH2B3 RET ERBB4 BAP1 AXIN1 KMT2B PARP1 IRS1 IGF1 FANCA CRLF2 AXL FGFR1 NTRK3 FGFR4 PRDM1 NOTCH1 PTCH1 BRD4 TSHR TP53 STAG2 SUFU PIK3R1 SETD2 NF2 TERT RICTOR SMARCA4 EGFR EPHA5 NEGR1 SMO PIK3C2G SYK AR MAP3K1 RAC1 CREBBP INSR IKBKE JAK2 MTOR DNMT3B ARID1A ASXL2 ERBB2 GLI1 NCOR1 PAX5 GSK3B SMYD3 INPP4A PALB2 PMS2 PHOX2B CSF3R CTNNB1 MPL ATRX BRCA2 DROSHA PREX2 CDH1 SOS1 RPS6KA4 MAP2K1 RBM10 INHA KIT BARD1 DIS3 TP63 GNA11 ZFHX3 PLCG2 PPP6C KMT2C WHR1 BLM RPTOR INPPL1 PMS1 ARID2 ARID5B IKZF1 PIK3CB NF1 MST1R
Column: media-1.xlsx-melanoma-Gene

Genes (13): LATS2 KMT2D FBXW7 MGA ARID1A TP53 LATS1 PTPRS CREBBP BAP1 SETD2 NF2 PBRM1
Column: media-1.xlsx-mesothelioma-Gene

Genes (106): KDM5C KEAP1 NOTCH3 EPHA3 GLI1 CTNNB1 TET1 BCOR ROS1 ARID2 NKX2-1 MED12 POLE CARD11 ASXL1 FAT1 HGF STK11 MGA DDR2 RBM10 PIK3CG SETD2 EGFR BRCA2 NTRK1 KDR NOTCH1 PIK3C2G INHBA CREBBP SMAD4 PREX2 ARID1B PBRM1 EPHB1 PIK3CA ATRX NCOR1 PDGFRA NOTCH2 IL7R DICER1 NOTCH4 RET PTPRT AR BRIP1 U2AF1 PDGFRB SPEN ANKRD11 TERT ATM NSD1 MET IRS2 DOT1L FLT4 MDC1 ARID1A DNMT3A INPP4B PTEN KRAS RB1 TP53 SF3B1 KMT2D RASA1 ALK NFE2L2 FBXW7 ERBB2 EPHA7 MTOR ATR IRS1 ERBB4 AMER1 SMARCA4 APC JAK3 TBX3 BRCA1 KMT2B KMT2A GRIN2A CDKN2A NF1 PTPRD PGR IKZF1 ZFHX3 SMO BRAF STAG2 FLT1 EPHA5 TP63 TET2 KMT2C EP300 CUL3 NTRK3 KIT
Column: media-1.xlsx-non_small_cell_lung_cancer-Gene

Genes (24): RB1 TP53 KMT2C PPP2R1A LATS1 FAT1 PTPRT MGA BRCA1 ARID1A BRCA2 CDK12 ATM SPEN KRAS KMT2A NF1 PIK3CA CREBBP BCOR ATRX TSC2 ARID1B KMT2D
Column: media-1.xlsx-ovarian_cancer-Gene

Genes (23): KRAS RBM10 TGFBR2 CDKN2A RNF43 TGFBR1 PIK3CA ATRX SETD2 DAXX SMAD4 ARID1A KMT2D KMT2C RB1 GNAS TP53 KDM6A MEN1 PTPRT ATM BRCA2 TSC2
Column: media-1.xlsx-pancreatic_cancer-Gene

Genes (35): ASXL1 KDM6A ATM ARID1A BRCA2 ERF ZFHX3 FAT1 SPOP FOXA1 RNF43 NOTCH1 BRAF NCOR1 SETD2 KMT2C KMT2D MED12 SPEN RB1 TP53 GRIN2A KMT2A CDK12 JAK1 CTNNB1 MGA PIK3CA AR APC ASXL2 PIK3R1 CREBBP PTEN PTPRD
Column: media-1.xlsx-prostate_cancer-Gene

Genes (20): PTEN ARID1A ATM PIK3CG SETD2 BAP1 PIK3CA TSC1 PBRM1 VHL KDR ARID1B MGA KDM5C ROS1 TET2 MTOR SMARCA4 TP53 ARID2
Column: media-1.xlsx-renal_cell_carcinoma-Gene

Genes (32): KMT2D CREBBP RASA1 ARID1B KMT2C SMARCB1 IGF1R FAT1 MAX HRAS RUNX1 PIK3R1 SPEN EP300 BCOR MGA NOTCH1 SETD2 ATRX KDM6A PPP2R1A PIK3CA ABL1 FBXW7 ARID5B TP53 SMARCA4 ATM IDH1 FGFR2 ARID1A BRCA2
Column: media-1.xlsx-salivary_gland_cancer-Gene

Genes (326): FLT3 INPP4B IRS1 CREBBP CARD11 RAD50 TP63 BRIP1 YAP1 LATS1 SMARCA4 FOXL2 ANKRD11 SETD2 DDR2 E2F3 HNF1A AMER1 CSF1R HOXB13 TMEM127 ERCC5 KLF4 NOTCH4 BTK JAK2 REL FYN TOP1 FOXO1 NKX2-1 ESR1 SPEN ROS1 PPP2R1A STK11 NTRK2 SDHA RET PMS2 EPHA3 MDM2 EIF4A2 VEGFA MALT1 ATRX PRKD1 LYN CHEK1 MEF2B ERBB2 FAT1 MAP3K1 ZFHX3 DNMT3B PARP1 SYK MITF DUSP4 CIC ERBB4 LATS2 ARAF NTRK3 IL7R EPHB1 MTOR BARD1 STAG2 RPS6KB2 CUL3 RB1 PBRM1 SMO TET1 RECQL4 PIK3R2 MAP3K13 SPOP ERBB3 SOX2 IGF2 PDCD1 RARA FOXA1 NCOA3 PALB2 JAK1 MPL TP53 CDKN2A AXIN1 NSD1 CSF3R RUNX1 PIK3CB FH INPP4A CBL INSR ERRFI1 ABL1 NBN UPF1 PAK1 JAK3 HRAS MAPK1 MSH3 CALR KIT BRAF APC ATR ERF MEN1 INHBA DNMT3A ERCC3 MDM4 PIK3C2G MAP2K1 KMT2D SF3B1 TCF7L2 EGFR SLX4 AXL TNFAIP3 CCNE1 POLD1 PTPN11 KMT2C IFNGR1 MST1R NF1 MLH1 AR BLM FLT1 PREX2 EED SOX17 FGFR3 BRD4 BRCA2 CHEK2 CASP8 POLE TMPRSS2 TET2 MED12 FLT4 RAD51B BCOR MSH2 SESN2 MYCN CDKN2C TBX3 MCL1 PRKCI PTPRT FGFR2 DNMT1 ATM RAD54L BIRC3 NEGR1 JUN SOX9 BMPR1A GATA1 HLA-B IDH1 SRC CBFB GLI1 ARID2 ASXL2 AURKB KMT2A KEAP1 EPHA5 PGR RPS6KA4 NOTCH3 TRAF7 SMAD4 ERG CTLA4 SH2B3 HGF ETV6 PIM1 MYC KDM5A ACVR1 TSC1 PLK2 AGO2 RNF43 IGF1R FGFR1 PIK3CG PDGFRB IRF4 ICOSLG KDM5C RAC1 MET PRDM14 PLCG2 PTCH1 NF2 PIK3CD RPTOR CDC73 MAX CD276 IKBKE PRDM1 CDH1 DROSHA KRAS CDK12 SMARCD1 STAT5A PNRC1 TGFBR1 PTEN TRAF2 SMAD3 VTCN1 BBC3 TSC2 NOTCH1 EZH2 PAX5 WHR1 KDR CYSLTR2 PIK3CA ASXL1 FOXP1 INHA EP300 ETV1 RASA1 RAD52 ARID1B FANCA RICTOR SUZ12 NFE2L2 PIK3R1 IGF1 NTHL1 STK40 NTRK1 IRS2 AKT3 AKT1 MGA AKT2 FLCN TP53BP1 IKZF1 ERCC2 DOT1L RBM10 FGF19 EPHA7 CTNNB1 ERCC4 TCF3 GSK3B STAT5B ALK MSH6 AXIN2 NUP93 KNSTRN CTCF MAPK3 FUBP1 SOS1 TERT CSDE1 DICER1 FBXW7 DAXX MDC1 BCL6 TSHR TEK WT1 NOTCH2 CYLD PPM1D PTPRD RTEL1 RAD51 ARID5B U2AF1 DIS3 INPPL1 BRCA1 KMT2B NCOR1 PDGFRA GRIN2A RAD21 ARID1A MUTYH FGFR4 CRKL TGFBR2 RHOA PTPRS ELF3 GATA2 YES1 SUFU STAT3 KDM6A
Column: media-1.xlsx-skin_cancer_non_melanoma-Gene

Genes (110): WT1 SMARCA4 ERCC3 PIK3CA AXIN1 ERF B2M SLX4 ZFHX3 KEAP1 LATS1 IKZF1 FGFR3 ARID2 CSF3R EPHA5 JAK2 RNF43 ASXL2 KRAS MED12 XPO1 NF2 TCF7L2 GNA11 ELF3 PTPRS MYC TGFBR2 ARID1A RBM10 TERT CSF1R PRDM14 GNAS ERBB4 ERBB2 RB1 ARAF PDCD1 TP53BP1 PTPN11 NF1 KMT2C ATM CTNNB1 TET1 TSHR FBXW7 ALK EP300 SMAD2 CASP8 NKX2-1 EPHB1 KDM6A KDR NCOR1 MAP2K1 HLA-B MITF RPS6KA4 MTOR SOX2 TP53 SETD2 RAF1 RARA BRAF APC BLM ASXL1 PPM1D ABL1 PREX2 DNMT3A FLT4 NOTCH4 TSC1 PTPRD ERBB3 ETV1 AR SOX9 NTRK3 FLT1 BCOR POLE ROS1 TGFBR1 AMER1 KMT2D CREBBP RAD50 SMAD3 CDKN2A NSD1 ATRX ESR1 CTCF KMT2B DOT1L PGR NOTCH1 INPPL1 ANKRD11 PTPRT FANCA IDH1 SMAD4
Column: media-1.xlsx-small_bowel_cancer-Gene

Genes (120): ARID2 EPHA5 HNF1A NOTCH2 EPHB1 KDR NOTCH4 PTEN RB1 NOTCH3 IRS2 ATR INHBA INPP4A RASA1 AMER1 PLCG2 CSF3R ZFHX3 AR FLT4 INPP4B SMAD2 EPHA7 FAT1 NSD1 RICTOR SPEN ARID1B TET2 KMT2A NF1 PMS1 BRCA2 PTPRT POLD1 DOT1L SF3B1 ROS1 EGFR ALK ANKRD11 DNMT3A MET PBRM1 PDGFRA FLT3 BCOR MGA PREX2 MDC1 FOXP1 ERBB4 PIK3CA KMT2D MTOR ARID1A CUL3 PTPRS RET ASXL2 NEGR1 SETD2 HGF JAK1 TET1 GRIN2A ATM RPTOR CARD11 POLE STAG2 ATRX PRDM14 NOTCH1 IL7R EP300 TSHR ASXL1 KEAP1 BLM KDM5C APC PIK3C3 TERT PTPRD EPHA3 KMT2B CREBBP XIAP JAK2 FLT1 KDM5A SMARCA4 DROSHA GLI1 NTRK3 KIT CIC FANCA KMT2C AXIN2 MED12 GATA1 ERCC5 PGR PIK3C2G MAP3K1 DNMT1 TP53 GATA3 TBX3 PIK3CG IKZF1 NCOR1 BRCA1 BRAF KDM6A ESR1 TSC2
Column: media-1.xlsx-small_cell_lung_cancer-Gene

Genes (19): PIK3CA KMT2D TP53 ATRX CARD11 ZFHX3 FAT1 ARID1A PTPRT NF1 NOTCH3 RB1 KMT2C PLCG2 PTPRS PTEN ROS1 KMT2B EPHA5
Column: media-1.xlsx-soft_tissue_sarcoma-Gene

Genes (19): BRAF PTEN HRAS TP53 MEN1 EIF1AX BCOR ZFHX3 ARID2 RBM10 KRAS ATM CDKN2A NRAS NUP93 SETD2 NF1 PIK3CA DNMT3A
Column: media-1.xlsx-thyroid_cancer-Gene

Genes (34): EPHA3 KMT2D KMT2A FAT1 MED12 ATRX TSC2 PDGFRB AMER1 PTEN TEK POLE PIK3CA ASXL1 ERBB4 SLX4 GRIN2A ARID2 BCOR CARD11 BRCA2 KDM5A EP300 AR MAP3K1 CBL FLCN TP53 PTPRT DAXX BRCA1 RB1 NF1 JAK2
Column: media-1.xlsx-uterine_sarcoma-Gene

Genes (8): BBC3 RRM2B TP53I3 MDM2 CDKN1A GDF15 DDB2 GADD45A
Column: nihpp-2023.01.09.523344v1.pdf-82--log_P_value_12

Genes (16): MTURN MDM4 PGBD2 YOD1 PTGS2 RABIF OR2M4 CSMD3 ZHX1 ZFAT PHF14 RP1 LYPD8 ZPBP FMO3 OR6K6
Column: media-6.xlsx-Sheet1-Gene
Caption: were averaged to determine gene copy number. TaqMan copy number probes are listed in **Table S6**  Table S6. TaqMan copy number probes used in this work

Paper: PMC9882055
